Paper: PMC11320146
Gene lists read by software from the paper's tables and supplementary files (Rummagene). Names were converted to human gene symbols, whatever the organism studied; row order is not kept.

Column: mmc1.xlsx-Sheet1-Supplementary_Table_S1_The_detailed_DRG_names_of_the_three_cited_studies
Genes (265): DCC, HLA-DQA1, PHF2, ZKSCAN7, TOP1, RHOBTB1, INPP4B, MICB, DENND1A, ZNF322, B3GLCT, H3C12, NICN1, CHD6, RFTN2, SLC44A4, CTTNBP2, PLA2R1, H1-5, MOB4, BTN3A2, MED19, RHOA, ZNF501, ZSCAN9, SF3B1, CELF4, SLC17A3, BAG5, GTF2IRD1, TRMT61A, GRIK5, PCDHA7, HARS1, BTN1A1, ZNF184, DYNLT5, ZCCHC7, PSORS1C1, PCDHA1, NKAPL, ITGB6, PCDH9, MANEA, COA8, STAU1, ARHGEF25, SPMIP7, PLCL1, H2AC16, IK, PAX6, SERPING1, ABT1, RAB3B, RPS6KL1, TMEM258, ZSCAN31, ZNF165, IGSF6, MAP9, EMILIN3, KIF15, RABEPK, SCYL1, SGCZ, ZHX3, XRCC3, MIER1, SOX6, ERBB4, CACNA1E, SLC30A9, MYRF, H3C11, HLA-DQB1, TCAIM, HTT, ASXL3, TMEM106B, ASIC2, ZSCAN12, DLST, CCS, TTC12, KLC1, SPPL3, EP300, CIMIP7, ZFHX4, NOX4, PTPRS, ARB2A, METTL9, PCDHA5, GRM8, HARS2, LIN28B, ZMAT2, RAB27B, TENM2, C1QTNF7, SORBS3, POGZ, CNTNAP5, CSMD1, RANGAP1, UBE2M, DENND1B, CAMKK2, RSRC1, MEGF11, RBFOX1, ELAVL2, SIM1, ETFDH, ZNF197, DCDC1, ACTL8, LPIN3, FCF1, CRB1, PCDHA3, NEGR1, ITPR3, H2BC17, BEND4, TRMT10C, CDH9, CHMP3, RBMS3, WHR1, BMERB1, TYR, LTBP3, TAL1, YLPM1, VPS41, ASCC3, ZNF35, ZDHHC21, PPID, SLC4A9, PPP6C, MARK3, ZNF536, TOPAZ1, SCAI, PRR16, FH, KDM3A, PROX2, DRD2, FAM120A, ZSCAN26, TMEM161B, FADS2, PCDHA6, MR1, USP3, CTNNA3, ZNF445, ESR2, BTN3A3, CKB, ANKK1, RTN1, EXT1, H4C13, ESRRG, OLFM4, EPHB2, HSPA1A, OTX2, GRM5, SORCS3, SOX5, LST1, PAX5, SHISA9, GPC6, KIAA1143, SAMD5, ZNF660, AP3B1, SPRY2, ATP1A3, MEF2C, SGIP1, OR2B2, PCDHA4, OR12D3, HMGN4, ASTN2, LRP1B, PRSS16, PCDHA2, H2BC13, TRAF3, FAM120AOS, ACVR1B, MARCHF10, VRK2, RERE, BSN, CDH13, CDK14, FANCL, TMEM67, ANKHD1, SEMA6D, GPC5, ANKHD1-EIF4EBP3, CABP1, CTNND1, PGBD1, PSEN2, SELENOH, GINM1, IHO1, PCNP, NRG1, CELF2, PCLO, BTN2A1, ZC3H7B, CNTN5, ZKSCAN8, PMFBP1, FNIP2, ZKSCAN3, PSORS1C2, IQCJ-SCHIP1, FHIT, COP1, ANKS1B, TCF4, SDK1, BAZ2B, KYNU, BAD, HLA-B, COQ8A, HSPE1-MOB4, MYBPC3, AREL1, H2BC15, CDH22, BCHE, TMEM42, LRFN5, NRDC, CACNA2D1, PLCG1, ZDHHC5, ZNF638, MGAT4C, TAOK3, HS6ST3, ZSCAN16, FADS1, ZKSCAN4, TMX2, KMT2A, EYS

Column: mmc1.xlsx-Sheet1-Unnamed_1
Genes (78): ZSCAN26, ZKSCAN4, KLC1, ERBB4, CCS, WHR1, DDR1, TENM2, PSORS1C1, B3GLCT, SORCS3, HLA-C, ZSCAN9, ATP5MG, TCF4, ZKSCAN7, TRIM31, ZSCAN16, H2BC13, TRIM39, RBM4B, BTN3A2, H2BC17, ZKSCAN8, GRM5, TRIM39-RPP21, NKAPL, TYR, ANKS1B, PAX5, ZNF660, SFTA2, RBM4, ZNF165, CTNNA3, POGZ, TUBB, ZSCAN31, METTL9, H3C12, ZSCAN12, H2BC15, ATP6V1G2, SLCO3A1, RBFOX1, GRM8, LRFN5, TRIM26, BAG6, CABP1, DYNLT5, KCNQ5, NEGR1, RSRC1, EPHB2, SHISA9, RBM14-RBM4, DRD2, UBE4A, TRMT61A, GNAO1, TMEM106B, ASTN1, SPTBN2, YLPM1, H3C11, ZNF197, H2AC16, SGIP1, PGBD1, CELF4, H1-5, GTF2H4, ECE2, H4C13, ZNF445, OR2B2, SNX29

Column: mmc1.xlsx-Sheet1-Unnamed_2
Genes (152): CHD6, SHOX2, SIM1, BAG5, ABT1, RERE, SOX5, ARB2A, TRMT61A, ASTN2, BOLL, RFTN2, ZSCAN12, VRK2, ZNF184, SELENOH, LRFN5, FEN1, PCDHA6, H2BC14, PCDHA2, COA8, ASCC3, HP, C6orf15, HMGN4, H2BC15, ZNF35, SPPL3, SLC30A9, SYNE2, H2AC16, ZSCAN9, ESR2, CHD7, PCDHA1, OLFM4, SLC25A17, TOPAZ1, CKB, L3MBTL2, BTN1A1, FADS1, ZCCHC7, DCC, YLPM1, ZDHHC5, GRIK5, EMILIN3, ZNF391, H3C12, MED19, BTN3A1, ZNF660, H2AC13, KCNB1, DCDC1, RTN1, H3C11, PXDNL, H2BC13, PCDHA7, FCF1, FADS2, BTBD18, DRD2, PCDHA3, FH, CACNA1E, ZSCAN16, COP1, MTHFD1, CACNA2D1, ENOX1, CHADL, LIN28B, PSORS1C1, TCF4, BTN3A3, RANGAP1, FHIT, ZNF165, H4C12, ZNF322, KLC1, BEND4, PCDHA9, ZSCAN23, PGBD1, TCAIM, ZKSCAN8, CDSN, NKAPL, SEMA6D, AREL1, TMEM258, PAX5, POU5F2, PMFBP1, PCDHA5, ZKSCAN7, H2AC15, ZSCAN31, HPR, PCLO, RCN1, GRM5, ZNF445, H4C11, HLA-B, H2BC17, CTNND1, H4C13, TMX2, ZNF536, H2AC17, PCDHA10, OR2B2, MYO18A, DENND1A, ZC3H7B, CLP1, MLF1, BTN3A2, DLST, TENM2, EP300, TMEM161B, OR14J1, SHISA9, ZKSCAN4, H3C10, SLC2A9, SORCS3, PCDHA4, PAX6, PCDHA11, BTN2A2, H2BC12, MEF2C, RPS6KL1, H1-5, RBFOX1, BTN2A1, LPIN3, H2AC14, RAB27B, ZNF197, ZKSCAN3, RSRC1, PROX2, TMEM106B

Column: mmc2.xlsx-Sheet1-Supplementary_Table_S2_The_detailed_DRG_names_of_the_thirty-eight_DRGs
Genes (38): NKAPL, DRD2, ZSCAN12, LRFN5, RSRC1, KLC1, H2BC15, OR2B2, ZKSCAN8, H2BC17, TCF4, H4C13, TRMT61A, H3C12, H1-5, ZNF165, PAX5, GRM5, PGBD1, SHISA9, ZKSCAN4, ZSCAN31, TENM2, BTN3A2, H2BC13, ZSCAN9, SORCS3, ZSCAN16, ZNF445, YLPM1, H3C11, RBFOX1, TMEM106B, PSORS1C1, ZNF197, H2AC16, ZKSCAN7, ZNF660

Column: mmc3.xlsx-corResult-Depression
Genes (28): H2BC15, RSRC1, ZSCAN12, ZNF165, ZSCAN9, H3C12, ZKSCAN8, ZKSCAN7, TCF4, H2BC13, NKAPL, ZNF197, PGBD1, ZNF660, ZNF445, ZKSCAN4, PAX5, YLPM1, BTN3A2, TRMT61A, PSORS1C1, KLC1, ZSCAN31, LRFN5, H2BC17, H1-5, ZSCAN16, H2AC16
